Paper: PMC10978033
Source: Rummagene, which extracts columns of genes from supplementary tables. Genes are given as human symbols even where the study used another organism, and not in the table's order.

Column: KCBT_25_2333590.nxml-Table_2-Gene
Genes (21): VIRMA, YTHDF3, LRPPRC, METTL14, YTHDC1, YTHDC2, HNRNPC, RBM15, WTAP, RBM15B, FTO, IGF2BP1, ALKBH5, HNRNPA2B1, METTL3, YTHDF1, FMR1, CBLL1, ZC3H13, YTHDF2, ELAVL1

Column: KCBT_25_2333590.nxml-Table_4-gene
Genes (160): HOXD13, ATP8A2, TRAF3IP3, CHRNB2, GIMAP4, RAC3, GMFG, CACNG4, KIF1A, PTPN22, CEACAM21, MAPK8IP2, CD3G, ABCD2, CXCR3, MFNG, PLAAT3, BIN2, PLCB2, FMO2, GTSF1, SYTL2, GPR65, CTTNBP2, CLIC5, SLC29A4, GPR50, SALL3, CD27, DLX1, EVI2A, ANXA2R, CBARP, SLC6A15, DKK1, NLRC5, KLRD1, ADGRB2, AGAP2, VILL, C1GALT1C1L, PDZD4, ZNF671, ADA2, TUB, PCED1B, S1PR4, GFI1, KLF2, FYB1, HERPUD1, ADGRL3, GAB3, MLLT11, HCLS1, REEP2, KCNA3, CD38, GPR174, SH3GL2, GXYLT2, RNF182, SLA, TMIGD2, RAET1L, RCOR2, INPP4B, TMSB15A, P2RY10, SLC6A8, IDNK, DPYSL5, HSH2D, TAGLN3, CD247, CD3D, RAB33A, IL10RA, IQGAP2, DLX2, DIPK1C, FAM178B, FCRL6, TLR7, CD52, BCHE, SYCP2L, DSEL, RAB39B, CD226, SOWAHD, PLD4, IGFLR1, CXCR6, SOWAHA, NINL, RGMA, TBC1D10C, CRIP1, SRSF12, EVI2B, TFAP2A, LDHD, DNAJC5B, MPEG1, TREML1, GIMAP7, RND2, FAM78A, NLRC3, CTSW, PCDHB14, DPEP2, SIDT1, LRP4, FCGR2B, CXCL1, EFR3B, CLEC9A, TBX21, HOXC13, FOLH1, CD48, MFAP2, SLFN12L, ARHGAP15, ABCB1, RASL10B, HCST, FGD3, C16orf54, CD1D, TBX20, SCML4, ADRA1D, PXDN, GIMAP6, HOXD11, GIMAP1, IGF2BP1, MAP2, ST8SIA4, PHYHD1, CMTM7, KMO, RASAL3, CYSLTR1, LY9, IRX4, TMEM108, ATP8A1, PATL2, ID4, PTPRN2, SEMA6D, TMEM273, POU3F2, CYP26A1, CD2, KIF7
